Paper: PMC7674452 (part 2 of 2)
Gene lists read by software from the paper's tables and supplementary files (Rummagene). Names were converted to human gene symbols, whatever the organism studied; row order is not kept.

Column: 41598_2020_76891_MOESM1_ESM.xlsx-Enrichment_down-reg_genes-Unnamed_10
Caption: patients compared with control subjects30. From the list of differentially expressed genes (data Supplement **1**)  Supplementary Information
Genes (59): ADH5, AKAP12, AP2A2, APC, ATP1B1, ATP2A2, ATP5F1A, ATP5MC3, ATP6V0D1, ATP6V1C1, ATP6V1D, ATP6V1E1, CDC27, CDC42, CDK5R1, CFL2, CHL1, DKK3, DYNC1LI1, DYNLL2, GNB1, GNG3, GRIA3, HK1, HNRNPD, KRAS, LAPTM4B, MAPK1, MAPK10, MAPK8, MTMR4, NCALD, NDUFA2, NUP50, PAK3, PGK1, PI4K2A, PI4KA, PLCB1, PLD3, PPP2CA, PPP2R2B, PPP2R5C, PPP3CB, PRKACB, PSMB4, PSMB7, PSMC1, PSMC2, PSMD1, PSMD2, PSMD4, SAMM50, TUBA1C, TUBA4A, UHMK1, UQCR10, YWHAH, YWHAZ

Column: 41598_2020_76891_MOESM1_ESM.xlsx-Enrichment_down-reg_genes-Unnamed_11
Caption: patients compared with control subjects30. From the list of differentially expressed genes (data Supplement **1**)  Supplementary Information
Genes (58): AGPAT4, ATP5F1B, ATP5MC3, ATP5MG, ATP6V0A1, ATP6V0D1, ATP6V0E2, ATP6V1C1, ATP6V1E1, CAMK2G, CCN1, CHL1, DLD, DNM1, GAPDH, GLS, GNB5, GNG3, GRM5, GYG1, HNRNPD, KIF5A, KLC2, KRAS, MAPK1, MAPK8, NDUFA2, NDUFB2, NLK, OAZ2, PDE8B, PGK1, PI4K2A, PIN1, PIP5K1B, PLD3, PPP2CA, PPP2R5E, PPP3CB, PRKACB, PRKAR1A, PSMB4, PSMC1, PSMC2, PSMD1, PSMD2, PSMD4, RAP1GAP, RGS4, SH3GL2, SLC25A12, SYNJ1, TIMM17A, TLK1, TUBA1C, TUBA4A, UQCR10, YWHAH

Column: 41598_2020_76891_MOESM1_ESM.xlsx-Enrichment_down-reg_genes-Unnamed_12
Caption: patients compared with control subjects30. From the list of differentially expressed genes (data Supplement **1**)  Supplementary Information
Genes (41): AGPAT4, AMPH, AP2A2, ATP5F1B, ATP5MC3, ATP6V0A1, ATP6V0E2, ATP6V1F, ATP6V1G1, CAMK2G, CDC42, CFL2, DNM1, GAPDH, GNB5, GNG3, GYG1, IDS, INPP4A, MAPK1, MAPK10, NDUFB2, PAFAH1B1, PGK1, PLCB1, PPP2CA, PRKACB, PRKAR2B, PSMB4, PSMC1, PSMC2, PSMD1, PSMD2, PSMD4, SCN3B, SLC25A12, SLIT1, TSPYL1, TUBA1B, UQCR10, YWHAZ

Column: 41598_2020_76891_MOESM1_ESM.xlsx-Enrichment_down-reg_genes-Unnamed_13
Caption: patients compared with control subjects30. From the list of differentially expressed genes (data Supplement **1**)  Supplementary Information
Genes (41): ARIH1, ATP5F1B, ATP5MG, ATP6V1D, ATP6V1F, ATP6V1G2, ATP6V1H, CAMK2G, CDC27, DNM3, DYNC1I1, EPB41L1, KRAS, MAPK1, MAPK8, NUP50, PDE8B, PFKM, PI4K2A, PIP5K1B, PPP2CA, PPP2R5E, PPP3CB, PRKACB, PRKAR1A, PRKAR2B, PSMC1, PSMD1, PTDSS1, RGS4, SCN3A, SH3GL2, SLC25A4, SLIT1, STS, TPI1, TUBB2A, UQCR10, YWHAH, YWHAZ, ZW10

Column: 41598_2020_76891_MOESM1_ESM.xlsx-Enrichment_down-reg_genes-Unnamed_14
Caption: patients compared with control subjects30. From the list of differentially expressed genes (data Supplement **1**)  Supplementary Information
Genes (41): ARHGEF9, ATP5F1B, ATP5MG, ATP6V1C1, ATP6V1E1, ATP6V1G1, ATP6V1H, CAMK2G, CDS2, CERT1, CTNNA2, DNM1L, EIF4E, GAPDH, GRM5, GYG1, KIF5A, KIFAP3, KRAS, MAPK1, MAPK8, NEFL, OCRL, PFKP, PPP2R5E, PPP3CB, PRKACB, PRKAR2B, PRKCB, PSMC1, PSMC2, PSMD4, RGS7, SAMM50, SEC61A2, SH3GL2, SLC25A4, SLC25A6, TLK1, TUBB3, YWHAH

Column: 41598_2020_76891_MOESM1_ESM.xlsx-Enrichment_down-reg_genes-Unnamed_15
Caption: patients compared with control subjects30. From the list of differentially expressed genes (data Supplement **1**)  Supplementary Information
Genes (33): ACP2, APC, ATP5F1B, ATP6V0A1, ATP6V0E2, ATP6V1B2, ATP6V1C1, ATP6V1G2, CAMK2G, COX7A2L, GNB1, MAPK1, MAPK8, MED7, MFN2, MKRN1, MMD, NDUFV2, PFKM, PPIA, PRKACB, PSMB7, PSMC2, PSMD1, PSMD2, SCN3B, SLC25A6, SMS, STS, TPI1, TUBB3, UCHL1, YWHAH

Column: 41598_2020_76891_MOESM1_ESM.xlsx-Enrichment_down-reg_genes-Unnamed_16
Caption: patients compared with control subjects30. From the list of differentially expressed genes (data Supplement **1**)  Supplementary Information
Genes (31): ATP6AP2, ATP6V0A1, ATP6V0E2, ATP6V1F, ATP6V1H, CAMK2G, CDC27, COX7A2L, FAM3C, GNB5, INPP4A, KRAS, MAPK1, MDH1, NDUFS1, NDUFV2, OXCT1, PAK3, PFKP, POLR2K, PPP2R5E, PRKACB, PRKAR1A, PSMB4, PSMD1, SH3GL2, SLC25A4, SYNJ1, TIMM17A, UBE2V2, UCHL1

Column: 41598_2020_76891_MOESM1_ESM.xlsx-Enrichment_down-reg_genes-Unnamed_17
Caption: patients compared with control subjects30. From the list of differentially expressed genes (data Supplement **1**)  Supplementary Information
Genes (32): ACLY, ATP6V1D, ATP6V1E1, ATP6V1F, BCAT1, CAMK2G, CD55, GOT1, KIF3C, KLC2, MAN1C1, NDUFA9, NDUFS1, NUP50, OSBP, PAFAH1B1, PINK1, PLCB1, PPIA, PPP2R2B, PRKACB, PRKAR2B, PRKCB, PSMD1, RAN, SCN3A, SNCA, SUCLA2, UBE2N, UQCRC2, VAPB, VWA5A

Column: 41598_2020_76891_MOESM1_ESM.xlsx-Enrichment_down-reg_genes-Unnamed_18
Caption: patients compared with control subjects30. From the list of differentially expressed genes (data Supplement **1**)  Supplementary Information
Genes (33): ANK2, ATP6V0D1, ATP6V1B2, ATP6V1C1, B3GALNT1, CAMK2G, CAP2, COX7A2L, DLD, EIF4E, GRIA3, KIFAP3, MAPK1, MDH2, MYH10, NDUFA6, NDUFA9, NDUFV2, NNT, OSBP, PIN1, PIP5K1B, PPP2R5C, PRKACB, PSMD1, PSMD2, PSMD4, SLC18A2, SLC25A4, SLC25A6, UQCRC2, VDAC3, YWHAH

Column: 41598_2020_76891_MOESM1_ESM.xlsx-Enrichment_down-reg_genes-Unnamed_19
Caption: patients compared with control subjects30. From the list of differentially expressed genes (data Supplement **1**)  Supplementary Information
Genes (29): ATP6V0A1, ATP6V0D1, ATP6V0E2, ATP6V1C1, DYNLL2, GRIA3, GSTM3, HSPA9, IDH3B, KRAS, NDUFA5, NDUFA6, NDUFS1, NDUFV2, NUP50, OCRL, PI4KA, PLCB1, POLR2K, PPP2R5E, PRKACB, PSMC1, RAB2A, RGS7, SH3GL2, SLC18A2, SMS, TRIM36, TUBB

Column: 41598_2020_76891_MOESM1_ESM.xlsx-Enrichment_down-reg_genes-Unnamed_20
Caption: patients compared with control subjects30. From the list of differentially expressed genes (data Supplement **1**)  Supplementary Information
Genes (26): ACTR2, ATP6V0A1, ATP6V1D, ATP6V1F, B3GNT2, CAP2, CERS6, CSNK1D, NDUFA2, NDUFA5, NDUFS1, NSF, PIP5K1B, PPP2R5C, PRKACB, PSMC2, PSMD2, RAN, SLC25A4, TIMM8B, TRIM37, UQCRC2, VAV3, VCAM1, YWHAH, YWHAZ

Column: 41598_2020_76891_MOESM1_ESM.xlsx-Enrichment_down-reg_genes-Unnamed_21
Caption: patients compared with control subjects30. From the list of differentially expressed genes (data Supplement **1**)  Supplementary Information
Genes (27): ATG12, ATP1B1, ATP6V1C1, ATP6V1F, CAMK2G, CDC27, COX7A2L, CSPG5, EIF1AX, GABBR2, GOT1, GPD1L, HMGCS1, HPRT1, LIMK2, NDUFA2, NDUFA9, NDUFV2, PPIA, PPP2R5C, PRKCB, PSMD1, SAE1, SH3GL2, SLC25A6, TUBB, UQCRC2

Column: 41598_2020_76891_MOESM1_ESM.xlsx-Enrichment_down-reg_genes-Unnamed_22
Caption: patients compared with control subjects30. From the list of differentially expressed genes (data Supplement **1**)  Supplementary Information
Genes (23): ATP2B2, ATP6V0D1, ATP6V1G1, B4GALT6, CHRNB3, COX7A2L, DNM1L, DYNC1I1, DZIP3, HMGCS1, KIF5A, MTX2, NDUFV2, NME1, PI4K2A, PJA2, PPP2R5C, RANBP9, SLC25A4, SLC25A6, SRD5A1, TUBB4B, VDAC3

Column: 41598_2020_76891_MOESM1_ESM.xlsx-Enrichment_down-reg_genes-Unnamed_23
Caption: patients compared with control subjects30. From the list of differentially expressed genes (data Supplement **1**)  Supplementary Information
Genes (22): ANK2, ATP6V0A1, ATP6V1A, ATP6V1G2, CDS2, DLD, DNM1, LIMK2, NDUFS1, OCRL, PAFAH1B1, PI4K2A, PPP2R5C, PRKACB, PSMD1, PTP4A1, SLC12A5, SLC18A2, SLC25A12, SSR3, SYT1, YWHAZ

Column: 41598_2020_76891_MOESM1_ESM.xlsx-Enrichment_down-reg_genes-Unnamed_24
Caption: patients compared with control subjects30. From the list of differentially expressed genes (data Supplement **1**)  Supplementary Information
Genes (18): ATP1B1, ATP6V1A, ATP6V1F, ATP6V1G2, GAPDH, IDH3A, KIF3C, L1CAM, MED7, NDUFA6, PJA1, PRKCB, PSMD12, RAB14, SLC25A6, TBCC, TUBA4A, UQCRC2

Column: 41598_2020_76891_MOESM1_ESM.xlsx-Enrichment_down-reg_genes-Unnamed_25
Caption: patients compared with control subjects30. From the list of differentially expressed genes (data Supplement **1**)  Supplementary Information
Genes (19): ARHGEF9, ATP1B1, CKAP4, DNM1, DNM3, IDI1, INPP4A, KCND3, KIFAP3, NDUFA5, PEX19, PFKM, PLCB1, PRKAR1A, SEH1L, SNCA, TUBB4B, VAMP4, ZWINT

Column: 41598_2020_76891_MOESM1_ESM.xlsx-Enrichment_down-reg_genes-Unnamed_26
Caption: patients compared with control subjects30. From the list of differentially expressed genes (data Supplement **1**)  Supplementary Information
Genes (17): ACLY, ARHGEF9, ATP2B2, ATP6AP2, DNM3, EIF2S1, GAPDH, GNB1, MED7, NUP50, PFKP, PRKACB, PSMC1, PSMD14, SLC25A4, UQCRB, YWHAZ

Column: 41598_2020_76891_MOESM1_ESM.xlsx-Enrichment_down-reg_genes-Unnamed_27
Caption: patients compared with control subjects30. From the list of differentially expressed genes (data Supplement **1**)  Supplementary Information
Genes (18): ATP1B1, B4GALT5, CDK5R1, DNM3, DYNC1I1, FGF13, GNB1, GNB5, ILF3, ITPR1, KRAS, NDUFA2, RNMT, SLC25A6, SYNJ1, TUBA4A, UBE2V2, ZW10

Column: 41598_2020_76891_MOESM1_ESM.xlsx-Enrichment_down-reg_genes-Unnamed_28
Caption: patients compared with control subjects30. From the list of differentially expressed genes (data Supplement **1**)  Supplementary Information
Genes (17): CAMK2B, CDK14, COX7A2L, GNB5, IDI1, ITPR1, KRAS, PFN2, PIK3R3, PLCB1, PSMC2, RAB11A, SH3GL2, SLC7A8, TSPAN13, TUBB2A, VAPB

Column: 41598_2020_76891_MOESM1_ESM.xlsx-Enrichment_down-reg_genes-Unnamed_29
Caption: patients compared with control subjects30. From the list of differentially expressed genes (data Supplement **1**)  Supplementary Information
Genes (15): AGPS, AK5, ARHGEF9, ATP6V1B2, CDC42, CDK5R1, EIF2S3, FKBP1B, NHP2, NOLC1, PFN2, PLCB1, PRKAR1A, PSMD12, VCAM1

Column: 41598_2020_76891_MOESM1_ESM.xlsx-Enrichment_down-reg_genes-Unnamed_30
Caption: patients compared with control subjects30. From the list of differentially expressed genes (data Supplement **1**)  Supplementary Information
Genes (13): CDK5R1, GNB1, MTMR4, NDUFS1, PI4KA, PIK3R3, PPP2CA, SCG5, SEH1L, SLC7A8, TBCE, TERF2IP, UBE2B

Column: 41598_2020_76891_MOESM1_ESM.xlsx-Enrichment_down-reg_genes-Unnamed_31
Caption: patients compared with control subjects30. From the list of differentially expressed genes (data Supplement **1**)  Supplementary Information
Genes (11): ADD2, ADH5, B3GNT2, GPD1L, KRAS, PAFAH1B1, PRKCB, PSMB7, PSMD14, SLC9A6, UQCRC2

Column: 41598_2020_76891_MOESM1_ESM.xlsx-Enrichment_down-reg_genes-Unnamed_32
Caption: patients compared with control subjects30. From the list of differentially expressed genes (data Supplement **1**)  Supplementary Information
Genes (11): AP3M2, ATP6V0D1, DCTN3, GLRB, GNB5, IARS1, OAZ2, PI4K2A, PPP2R5C, PSMB4, SRPRB

Column: 41598_2020_76891_MOESM1_ESM.xlsx-Enrichment_down-reg_genes-Unnamed_33
Caption: patients compared with control subjects30. From the list of differentially expressed genes (data Supplement **1**)  Supplementary Information
Genes (10): ATP5MG, CDS2, DYNLL2, ITPR1, PPIA, PPP1R2, PRKAR1A, PRKAR2B, SLC25A12, UMPS

Column: 41598_2020_76891_MOESM1_ESM.xlsx-Enrichment_down-reg_genes-Unnamed_34
Caption: patients compared with control subjects30. From the list of differentially expressed genes (data Supplement **1**)  Supplementary Information
Genes (8): ATP5F1B, B4GALT6, DNAJB9, MAPK8, NUP50, PIK3R3, SCG2, YWHAZ

Column: 41598_2020_76891_MOESM1_ESM.xlsx-Enrichment_down-reg_genes-Unnamed_35
Caption: patients compared with control subjects30. From the list of differentially expressed genes (data Supplement **1**)  Supplementary Information
Genes (8): ATP6V1H, DNM1, GNB1, PFDN4, PFKP, PTDSS1, RAP1GAP, SAMM50

Column: 41598_2020_76891_MOESM1_ESM.xlsx-Enrichment_down-reg_genes-Unnamed_36
Caption: patients compared with control subjects30. From the list of differentially expressed genes (data Supplement **1**)  Supplementary Information
Genes (8): ATP6V1B2, CDC42, CDK5R1, MAPK1, PGK1, PJA2, SLC25A4, SPOCK2

Column: 41598_2020_76891_MOESM1_ESM.xlsx-Enrichment_down-reg_genes-Unnamed_37
Caption: patients compared with control subjects30. From the list of differentially expressed genes (data Supplement **1**)  Supplementary Information
Genes (7): ATP6V0E2, GNB5, MAPK1, PJA1, PPP2CA, SLC25A6, ST3GAL5

Column: 41598_2020_76891_MOESM1_ESM.xlsx-Enrichment_down-reg_genes-Unnamed_38
Caption: patients compared with control subjects30. From the list of differentially expressed genes (data Supplement **1**)  Supplementary Information
Genes (7): ATP6V0D1, ATP6V1D, ATP6V1H, B4GALT5, DNM3, NDUFV2, PSMB7

Column: 41598_2020_76891_MOESM1_ESM.xlsx-Enrichment_down-reg_genes-Unnamed_39
Caption: patients compared with control subjects30. From the list of differentially expressed genes (data Supplement **1**)  Supplementary Information
Genes (5): CD55, PIP5K1B, POLR2K, PSMB4, PSMC1

Column: 41598_2020_76891_MOESM1_ESM.xlsx-Enrichment_down-reg_genes-Unnamed_40
Caption: patients compared with control subjects30. From the list of differentially expressed genes (data Supplement **1**)  Supplementary Information
Genes (5): ATP6V1C1, MAPK8, NDUFV2, PSMC2, PTPRN2

Column: 41598_2020_76891_MOESM1_ESM.xlsx-Enrichment_down-reg_genes-Unnamed_41
Caption: patients compared with control subjects30. From the list of differentially expressed genes (data Supplement **1**)  Supplementary Information
Genes (5): ATP6V0A1, ATP6V1D, GOT1, KLC2, MKRN1

Column: 41598_2020_76891_MOESM1_ESM.xlsx-Enrichment_down-reg_genes-Unnamed_42
Caption: patients compared with control subjects30. From the list of differentially expressed genes (data Supplement **1**)  Supplementary Information
Genes (5): ATP6V1C1, ATP6V1F, MAPK1, SRD5A1, UBE2V2

Column: 41598_2020_76891_MOESM1_ESM.xlsx-Enrichment_down-reg_genes-Unnamed_43
Caption: patients compared with control subjects30. From the list of differentially expressed genes (data Supplement **1**)  Supplementary Information
Genes (5): ATP6V0A1, FUCA1, KIF3C, SNCA, UBE2N

Column: 41598_2020_76891_MOESM1_ESM.xlsx-Enrichment_down-reg_genes-Unnamed_44
Caption: patients compared with control subjects30. From the list of differentially expressed genes (data Supplement **1**)  Supplementary Information
Genes (5): ATP6V1F, EIF4E, LIMK2, SYT1, TRIM36

Column: 41598_2020_76891_MOESM1_ESM.xlsx-Enrichment_down-reg_genes-Unnamed_45
Caption: patients compared with control subjects30. From the list of differentially expressed genes (data Supplement **1**)  Supplementary Information
Genes (5): B3GALNT1, CAMK2G, EIF2S1, IMMT, TRIM37

Column: 41598_2020_76891_MOESM1_ESM.xlsx-Enrichment_down-reg_genes-Unnamed_46
Caption: patients compared with control subjects30. From the list of differentially expressed genes (data Supplement **1**)  Supplementary Information
Genes (5): CD55, GOT1, KRAS, NELL2, PSMC1

Column: 41598_2020_76891_MOESM1_ESM.xlsx-Enrichment_down-reg_genes-Unnamed_47
Caption: patients compared with control subjects30. From the list of differentially expressed genes (data Supplement **1**)  Supplementary Information
Genes (5): DYNC1I1, MCAT, NR4A2, PSMC2, SAE1

Column: 41598_2020_76891_MOESM1_ESM.xlsx-Enrichment_down-reg_genes-Unnamed_48
Caption: patients compared with control subjects30. From the list of differentially expressed genes (data Supplement **1**)  Supplementary Information
Genes (5): DZIP3, PPP2R2B, SRPRB, SYNJ1, VCAM1

Column: 41598_2020_76891_MOESM1_ESM.xlsx-Enrichment_down-reg_genes-Unnamed_49
Caption: patients compared with control subjects30. From the list of differentially expressed genes (data Supplement **1**)  Supplementary Information
Genes (5): CD200, GNB1, KRAS, UBE2B, UBE2N
